Paper: PMC9745484 (part 3 of 24)
Source: Rummagene, which extracts columns of genes from supplementary tables. Genes are given as human symbols even where the study used another organism, and not in the table's order.

Column: JCSM-13-3106-s001.xlsx-Sheet1-cluster_1
Caption: and DLK1 and inhibitors of cell cycle (CDKN1C) implicating a satellite‐like cell population (Table **S2**)  Table S2. Enrichment of snSeq clusters  Click here for additional data file
Genes (2160): AADAT, AAK1, AARS1, AARS2, AASS, ABCA1, ABCA10, ABCA5, ABCA6, ABCA8, ABCA9, ABCC1, ABCC4, ABCC9, ABCG1, ABHD8, ABI3BP, ABLIM2, ABTB2, ACAN, ACBD3, ACRV1, ACSL1, ACSS3, ACTA1, ACTA2, ACTC1, ACTG2, ACTN1, ACTN4, ACTR1B, ACVR2A, ACVR2B, ACYP2, ADA, ADAM12, ADAM19, ADAM22, ADAM23, ADAM28, ADAM33, ADAMTS12, ADAMTS17, ADAMTS2, ADAMTS20, ADAMTS3, ADAMTS5, ADAMTS9, ADAMTSL1, ADAMTSL3, ADAT2, ADCY2, ADCY8, ADCY9, ADD2, ADD3, ADGRB3, ADGRD1, ADGRL2, ADGRV1, ADH1B, ADORA2B, ADRA1A, ADRA1B, AEBP2, AFAP1, AFAP1L1, AFAP1L2, AFF1, AFF3, AFG2A, AGBL1, AGPAT4, AGTR1, AHI1, AHR, AIM2, AJAP1, AK1, AKAP12, AKAP13, AKAP6, AKNA, AKR1C1, AKR1C2, AKR1C3, ALCAM, ALDH1A2, ALDH1L2, ALDH2, ALDH4A1, ALDH7A1, ALK, ALPK1, ALPK3, AMD1, AMOTL1, AMPH, AMY2B, ANAPC1, ANGPTL4, ANK1, ANK2, ANKH, ANKRD13A, ANKRD33B, ANKRD36B, ANKRD44, ANLN, ANO1, ANO10, ANP32A, ANXA1, ANXA11, ANXA4, ANXA6, AOPEP, APBA1, APC2, APOE, APOL2, AR, ARAP2, ARFGEF3, ARHGAP11A, ARHGAP11B, ARHGAP15, ARHGAP19, ARHGAP24, ARHGAP26, ARHGAP28, ARHGAP31, ARHGAP6, ARHGEF28, ARHGEF4, ARID2, ARL4A, ARL6IP5, ARMC3, ARMC9, ARPC1B, ASAP3, ASB5, ASIC2, ASPM, ASS1, ASTN1, ASXL3, ATAD2, ATAD5, ATCAY, ATF5, ATIC, ATL1, ATN1, ATOH8, ATOSA, ATP10A, ATP10D, ATP11A, ATP1A2, ATP1B1, ATP2B4, ATP6V0E1, ATP6V1E2, ATP8A2, ATP8B2, AURKB, AZIN2, B4GALT1, BAALC, BACE2, BARD1, BASP1, BBOX1, BBX, BCAR3, BCHE, BCL11A, BCL11B, BCL2, BCL2L12, BCL6, BDNF, BEND6, BEST3, BET1, BET1L, BEX2, BHLHE40, BHMT, BHMT2, BICC1, BIN1, BIRC5, BLM, BMAL1, BMERB1, BMP2, BMPER, BMPR1B, BOC, BRCA2, BRD7, BRD9, BRI3BP, BRINP1, BRINP3, BRIP1, BTRC, BUB1, BUB1B, BYSL, C12orf60, C12orf76, C14orf39, C1RL, C1orf122, C21orf58, C6, C8orf34, C9, CA10, CA11, CA9, CACHD1, CACNA1A, CACNA1B, CACNA1C, CACNA1D, CACNA1E, CACNA1S, CACNA2D4, CACNB1, CACNB4, CACNG1, CACNG7, CADM1, CADM2, CADPS, CADPS2, CALCOCO2, CALCR, CAMK2D, CAMK4, CAP2, CAPN3, CAPRIN1, CARS1, CASD1, CASQ2, CATSPER2, CAVIN1, CBX2, CCDC138, CCDC14, CCDC141, CCDC148, CCDC150, CCDC169, CCDC178, CCDC186, CCDC200, CCDC3, CCDC38, CCDC7, CCDC77, CCDC80, CCDC85A, CCDC88A, CCDC88C, CCN1, CCN2, CCNA2, CCNB1, CCND1, CCND2, CCNF, CCPG1, CCT2, CD109, CD200, CD320, CD34, CD36, CD37, CD47, CD55, CD96, CD99, CDC14B, CDC25B, CDC25C, CDC40, CDC42EP4, CDC45, CDC50B, CDC6, CDC7, CDCA2, CDCA4, CDCA5, CDCA7, CDCA8, CDH10, CDH11, CDH15, CDH20, CDH23, CDH4, CDH6, CDH7, CDH8, CDK1, CDK14, CDK6, CDKN1A, CDON, CDYL, CEBPB, CEBPD, CEBPG, CELF2, CELF4, CELF5, CENPE, CENPF, CENPH, CENPI, CENPK, CENPO, CENPQ, CENPU, CENPV, CEP126, CEP128, CEP131, CEP135, CEP152, CEP162, CEP43, CEP55, CEP72, CERS3, CFAP20DC, CFAP210, CFAP44, CFI, CFLAR, CHAF1A, CHCHD3, CHD5, CHD6, CHD7, CHEK1, CHEK2, CHFR, CHL1, CHN1, CHODL, CHSY3, CHTF18, CIP2A, CIT, CKAP2, CKAP2L, CKAP5, CKM, CLCN5, CLDN11, CLEC11A, CLIP1, CLMN, CLMP, CLN6, CLSPN, CLSTN2, CLVS2, CMSS1, CMTM4, CMYA5, CNGA3, CNKSR3, CNMD, CNN2, CNOT1, CNR1, CNRIP1, CNTFR, CNTN1, CNTN3, CNTN4, CNTN5, CNTN6, CNTNAP1, CNTNAP2, CNTNAP4, CNTNAP5, COBL, COBLL1, COL11A1, COL11A2, COL12A1, COL13A1, COL15A1, COL16A1, COL19A1, COL1A1, COL21A1, COL22A1, COL23A1, COL24A1, COL25A1, COL26A1, COL27A1, COL4A1, COL4A2, COL5A2, COL6A2, COL6A3, COL6A6, COL8A1, COL9A2, COL9A3, COLEC12, COMT, COPA, COPG1, COPZ2, COQ10B, CORO1C, CORO2B, COXFA4L2, CPAMD8, CPAP, CPE, CPEB1, CPEB2, CPEB3, CPEB4, CPM, CPNE8, CPQ, CPSF6, CPT1C, CPXM2, CRACD, CREB3L1, CREB5, CREBL2, CRYAB, CRYL1, CRYZ, CSDE1, CSE1L, CSGALNACT1, CSMD3, CSRP1, CTNNA2, CTNNA3, CTNND2, CTSC, CUX1, CUX2, CXXC5, CYP27A1, CYRIA, CYYR1, DAAM1, DAAM2, DAB2, DACH1, DBF4, DCC, DCHS2, DCLK1, DCLRE1C, DCX, DDIAS, DDIT3, DDX10, DDX11, DDX60L, DEGS2, DENND2B, DENND2C, DEPDC1B, DEPTOR, DGKB, DGKH, DGKI, DHODH, DHRS3, DHX9, DIAPH2, DIAPH3, DIPK1A, DISP1, DKK2, DLEU7, DLGAP1, DLGAP2, DLGAP5, DLK1, DMGDH, DNA2, DNAI3, DNER, DNM1, DNM3, DNMT1, DNMT3A, DOCK2, DOCK3, DOCK5, DOCK6, DOCK9, DOK5, DOP1B, DPF3, DPP6, DPT, DPY19L2, DPYD, DPYSL3, DRAM1, DROSHA, DSCAML1, DSEL, DSN1, DTL, DTYMK, DZIP1L, E2F1, E2F3, E2F7, EBF1, EBF2, EBF3, EBF4, ECHDC2, ECM2, ECT2, EDEM3, EDIL3, EDNRB, EFNA5, EFNB2, EGF, EGFR, EGLN3, EGR2, EHBP1L1, EHMT2, ELAVL3, ELAVL4, ELMO1, ELMOD1, ELN, ELOVL4, EMID1, EMILIN1, EMILIN2, EML4, EML6, EMP1, EMP2, ENAH, ENC1, ENO2, ENPP1, ENPP2, ENTREP1, ENTREP2, EPB41, EPB41L1, EPB41L4B, EPDR1, EPHA3, EPHA4, EPHA7, EPHB1, EPS8, EPSTI1, EPYC, ERBB4, ERCC2, ERG, ERGIC1, ERN1, ERO1B, ESCO2, ESPL1, ESR2, ETS1, ETV1, ETV5, EVA1C, EXO1, EXOSC9, EXT1, EYA1, EYA2, EYA4, EZH2, EZR, FADS3, FAM110B, FAM114A1, FAM117B, FAM131A, FAM13A, FAM13C, FAM171A1, FAM171B, FAM20A, FAM217A, FAM217B, FAM219A, FAM50A, FANCA, FANCB, FANCD2, FANCD2OS, FANCI, FANCL, FANCM, FARP1, FAT1, FAT3, FBLN5, FBN1, FBN2, FBN3, FBXL14, FBXO17, FBXO32, FEM1B, FERMT2, FGD4, FGD6, FGF1, FGF10, FGF11, FGF14, FGF18, FGF9, FGFR2, FGFR4, FHIP1A, FHIT, FHL1, FHOD3, FILIP1, FILIP1L, FKBP9, FLI1, FLNA, FLRT1, FMN2, FMNL3, FMO1, FMR1, FNDC1, FOXM1, FOXO6, FOXP1, FOXP2, FREM3, FRMD4A, FRMPD1, FRMPD4, FRRS1L, FRZB, FSIP1, FST, FSTL1, FSTL3, FSTL4, FTH1, FTL, FUT8, FUT9, FXN, FXR1, FYB1, FZD2, FZD4, G3BP1, GABARAPL1, GABBR2, GABRA2, GABRB3, GABRE, GADL1, GALNT10, GALNT7, GAP43, GAS2, GAS6, GAS7, GASK1A, GASK1B, GATA6, GBE1, GBP2, GCDH, GCNT1, GDAP1, GDAP1L1, GDF15, GEN1, GFPT1, GFPT2, GFRA1, GFRA2, GHR, GINS1, GINS2, GJA1, GJC1, GLCE, GLI1, GLI2, GLI3, GLIS3, GLRB, GLS, GLT8D2, GMDS, GMNN, GNA14, GNAO1, GNG12, GNG2, GNL3, GOLGA5, GOLGA8B, GPC2, GPC3, GPC4, GPC5, GPC6, GPER1, GPM6A, GPM6B, GPNMB, GPR135, GPR137C, GPR156, GPR158, GPR180, GPR63, GPRC5B, GPRIN3, GRAMD1B, GRAMD2B, GREM2, GRIA1, GRIA2, GRIA3, GRIA4, GRID1, GRID2, GRIK2, GRIK3, GRIN2A, GRIN2B, GRIP2, GRK3, GRK5, GRM5, GRM8, GSG1L, GSN, GSTCD, GTF2I, GTF2IRD1, GTSE1, GUCY1A1, GUCY1A2, GUCY1B1, GULP1, GXYLT2, H4C3, HACD1, HACD3, HACD4, HAPLN1, HAUS6, HCN1, HDAC9, HEATR1, HECTD2, HECW1, HECW2, HEG1, HELLS, HEPH, HERPUD1, HES6, HEY1, HFM1, HIPK4, HIVEP2, HJURP, HMCN1, HMGA1, HMGA2, HMGB1, HMGB2, HMGB3, HMGCLL1, HMGXB4, HNMT, HNRNPDL, HNRNPM, HOPX, HOXA3, HOXB2, HOXB3, HOXB4, HOXB5, HOXB6, HOXD3, HOXD4, HPSE2, HR, HS3ST4, HS3ST5, HS6ST2, HS6ST3, HSPA4L, HSPB3, HTRA1, ID4, IER3, IER5L, IFI16, IFI44L, IFT20, IGF1, IGF1R, IGF2BP1, IGF2BP2, IGF2BP3, IGFBP2, IGFBP4, IGFBP5, IGFBP7, IGSF10, IGSF9B, IL17RD, IL1R1, IL1RAP, IL1RAPL1, IL1RAPL2, IL32, IL6ST, ILF3, IMPA2, INCENP, INPP1, INPP4A, INPP4B, INSIG1, INSYN2B, INTS1, INTS13, INTS6L, IPCEF1, IQGAP2, IQGAP3, IRF1, IRF2, IRF9, IRS2, ISYNA1, ITGA10, ITGA11, ITGA8, ITGAV, ITGB6, ITGB8, ITIH5, ITM2A, ITPRID1, ITPRID2, JAKMIP3, JARID2, JCAD, JDP2, JHY, JPH4, JUNB, KCNB2, KCND2, KCND3, KCNE4, KCNH2, KCNH5, KCNH7, KCNH8, KCNIP1, KCNIP4, KCNJ3, KCNJ6, KCNK1, KCNMA1, KCNMB2, KCNN2, KCNQ3, KCNQ5, KCTD16, KCTD8, KDM1A, KDM4C, KHDRBS2, KIAA0408, KIAA1755, KIF11, KIF14, KIF15, KIF16B, KIF18A, KIF18B, KIF20A, KIF20B, KIF21A, KIF21B, KIF22, KIF23, KIF26B, KIF2C, KIF3C, KIF4A, KIF5C, KIF7, KIFAP3, KIFC1, KIFC3, KIRREL3, KLF10, KLF13, KLF5, KLF7, KLF9, KLHDC8A, KLHL13, KLHL14, KLHL31, KLRK1, KMT5A, KNL1, KNTC1, KPNA2, KREMEN1, KRT10, KTN1, L3MBTL3, L3MBTL4, LAMA2, LAMA3, LAMC1, LAPTM4B, LARP6, LDAH, LDB2, LDB3, LDLRAD3, LDLRAD4, LECT2, LEMD1, LFNG, LGALS1, LGI2, LGR4, LGR5, LHFPL3, LHFPL5, LIG1, LIMA1, LIMCH1, LIMD2, LIMS1, LIMS2, LIN28B, LIN7A, LIN9, LINC02798, LIPI, LIX1, LMCD1, LMNB1, LMNB2, LMO4, LMO7, LMOD1, LMOD3, LNPEP, LOC105379199, LONRF2, LOX, LOXL1, LPA, LPAR1, LPAR2, LPIN2, LPP, LRFN5, LRIF1, LRIG1, LRIG3, LRP1, LRP4, LRP5, LRP8, LRPPRC, LRRC39, LRRC3B, LRRC49, LRRC4C, LRRC8C, LRRK1, LRRK2, LRRN2, LRRN3, LRRTM3, LSAMP, LSS, LTBP1, LTBP3, LTBP4, LUM, LURAP1L, LUZP2, LYPD6, LYPD6B, LYSMD3, LYST, MACROD2, MAFG, MAGI1, MAGI2, MALRD1, MAML2, MAML3, MAMLD1, MAMSTR, MAN1A1, MAN2A1, MAP1LC3B, MAP2, MAP2K5, MAP2K6, MAP3K1, MAP3K4, MAP3K5, MAP3K8, MAP6, MAP7, MAPK10, MAPKBP1, MAPRE2, MAPRE3, MARCHF1, MARCHF3, MARCHF6, MAST4, MASTL, MATN1, MBNL3, MBP, MCAM, MCEE, MCF2L, MCM10, MCM2, MCM3, MCM4, MCM5, MCM7, MCM8, MCOLN3, MDGA2, MDK, MDN1, ME1, MED12, MED8, MEGF10, MEGF6, MEIS3, MELK, MEOX1, MEOX2, MERTK, MEST, MET, METRN, METTL24, METTL8, MEX3A, MFAP2, MFHAS1, MGLL, MGME1, MGMT, MGP, MICAL1, MICAL2, MICAL3, MICALL1, MICU2, MID1, MIS18BP1, MITF, MKI67, MKRN2OS, MKRN3, MKX, MLIP, MLLT10, MLXIPL, MMP14, MMP16, MMP24OS, MMS22L, MNAT1, MND1, MORC3, MORC4, MOXD1, MPC1, MPP7, MPPED2, MRAS, MRE11, MRLN, MROH7, MRPS28, MRTFB, MSC, MSR1, MTAP, MTCL1, MTCL3, MTF2, MTSS1, MTUS1, MTUS2, MVB12B, MVP, MXD4, MYADM, MYBL2, MYBPC1, MYBPC2, MYBPH, MYH1, MYH10, MYH13, MYH15, MYH3, MYH4, MYH8, MYL1, MYL11, MYL9, MYLK4, MYO10, MYO16, MYO1B, MYO5A, MYO5C, MYOF, MYOM1, MYOM3, MYOT, MYOZ2, MYPN, MYT1L, N4BP2L1, NAA11, NAA16, NAALADL2, NACC2, NADK2, NARS2, NASP, NCALD, NCAM1, NCAM2, NCAPD2, NCAPD3, NCAPG, NCAPG2, NCAPH, NDC1, NDC80, NDNF, NDRG2, NDST4, NEB, NEBL, NECTIN1, NEDD4L, NEIL3, NELL1, NES, NETO2, NEURL1B, NEXMIF, NEXN, NFIB, NFIC, NFIX, NGF, NGFR, NHS, NIBAN1, NID2, NIPAL2, NKAIN1, NKAIN2, NKAIN3, NKAIN4, NLGN1, NLGN4Y, NLN, NMD3, NME4, NMNAT2, NNAT, NOL3, NOL4, NONO, NOP58, NOPCHAP1, NOS1AP, NOSTRIN, NOTCH2, NOTCH3, NOVA1, NPAS2, NPDC1, NPHS1, NPNT, NR3C1, NR3C2, NR4A1, NR6A1, NRBF2, NRCAM, NREP, NRG1, NRG2, NRIP1, NRK, NRL, NRN1, NRP1, NRP2, NRXN1, NRXN2, NSD2, NSG2, NSUN6, NT5E, NTF3, NTM, NTN1, NTN4, NTN5, NTNG1, NTRK1, NTRK2, NTRK3, NUBPL, NUCLEOLIN, NUF2, NUMBL, NUP107, NUP160, NUP205, NUP35, NUPR1, NUSAP1, NXPH1, NXPH2, OAT, OCA2, ODAD2, ODC1, OGFOD3, OLA1, OLFML2A, OMD, ONECUT2, OPCML, OPHN1, OPRM1, OPTN, ORAI2, ORC1, ORC4, ORC6, OSBPL10, OSBPL1A, OSBPL6, OSTF1, OTUD7A, OVCH1, OVOL2, OXNAD1, OXR1, P2RX3, P3H2, P4HA2, PAGR1, PAK1, PAK5, PALD1, PALM, PALM2AKAP2, PAMR1, PAPPA, PAPPA2, PAPSS2, PARD3, PARM1, PARP1, PARP14, PARP8, PARPBP, PAX2, PAX3, PAX7, PBX3, PBX4, PBXIP1, PCDH11X, PCDH11Y, PCDH19, PCDH7, PCDH9, PCLAF, PCNX2, PCOLCE, PCSK2, PCSK5, PCSK6, PCSK7, PCTP, PDCD11, PDE10A, PDE11A, PDE1A, PDE1C, PDE3A, PDE4B, PDE4DIP, PDE7B, PDGFA, PDGFC, PDGFD, PDGFRA, PDGFRB, PDGFRL, PDLIM3, PDLIM5, PDP1, PDS5A, PDZRN3, PDZRN4, PEAK1, PEAR1, PEG10, PELI1, PELI2, PEX5L, PFAS, PGA3, PGA5, PGBD5, PGPEP1, PHACTR1, PHACTR4, PHEX, PHF6, PHIP, PHLDB2, PHLPP1, PHYHIPL, PI15, PID1, PIEZO1, PIEZO2, PIF1, PIGB, PIGK, PIGN, PIGU, PIK3R3, PIP4K2A, PITPNC1, PITPNM2, PITPNM3, PITX2, PKD2, PKHD1, PKN3, PKNOX2, PKP2, PKP4, PLA2G4A, PLA2G4C, PLAC1, PLAC9, PLAT, PLCH1, PLCL1, PLCL2, PLD1, PLD5, PLEKHA2, PLEKHA5, PLEKHA6, PLEKHA7, PLEKHG2, PLEKHG5, PLEKHH2, PLEKHH3, PLG, PLK4, PLPP3, PLPPR1, PLS3, PLSCR1, PLSCR4, PLXDC1, PLXDC2, PLXNA2, PLXNC1, PNMA2, PNO1, PNPLA3, PNPT1, POC1A, POLA1, POLA2, POLD1, POLD2, POLE, POLQ, POLR1C, PON2, POSTN, PPAN, PPARA, PPARG, PPARGC1B, PPFIA2, PPFIBP1, PPFIBP2, PPIP5K1, PPM1E, PPP1R13B, PPP1R14C, PPP1R3C, PPP1R3E, PPP1R9A, PPP2R2B, PPP3CC, PRC1, PRCP, PRDM5, PRDM6, PRELID3A, PREX1, PRICKLE1, PRIM2, PRKAR1A, PRKAR1B, PRKCA, PRKCB, PRKCE, PRKCH, PRKD1, PRKDC, PRKG1, PRKX, PRL, PRLR, PROCR, PROM1, PROS1, PROX1, PRP4K, PRPSAP1, PRR11, PRR16, PRRT2, PRRX1, PRSS23, PRTG, PSMG4, PSTPIP2, PTCHD4, PTGDS, PTGER3, PTGFR, PTGFRN, PTGIS, PTGR1, PTH1R, PTK7, PTMA, PTOV1, PTPN13, PTPN14, PTPRD, PTPRE, PTPRM, PTPRN2, PTPRO, PTPRQ, PTPRT, PTPRZ1, PUM1, PUM2, PURA, PUS7, PWWP3A, PXDC1, PXDN, PXK, PXN, PYGL, QKI, QTMAN, RAB11FIP1, RAB31, RAB3C, RACGAP1, RAD18, RAD51AP1, RAD54B, RAD54L, RALGPS2, RANBP17, RAPGEF4, RAPGEF5, RAPSN, RARB, RASGRF2, RASSF1, RASSF2, RASSF3, RASSF4, RASSF8, RASSF9, RAVER2, RBFOX2, RBFOX3, RBL1, RBM20, RBMS2, RBMX, RBPJ, RCC2, RDH5, REDIC1, RELB, RELN, REPS2, RERE, RERG, REV3L, RFC2, RFC3, RFC4, RFC5, RFTN1, RFTN2, RGMA, RGMB, RGS12, RGS20, RGS6, RGS7, RGS7BP, RHBDL3, RHOJ, RHOU, RIC3, RICTOR, RIF1, RIMBP2, RIMS1, RIMS2, RIN3, RIPOR2, RIPOR3, RND3, RNF144B, RNF152, RNF19A, RNF207, RNF220, RNF24, RNF44, RNFT1, RNFT2, RNGTT, RNLS, ROBO1, ROBO2, ROBO3, ROR1, ROR2, RPAP3, RPH3AL, RPL3, RPS6KA2, RPSA, RRAGC, RRM2, RRP15, RRP1B, RSPO3, RSRC1, RSRP1, RTKN2, RTL1, RTN1, RTTN, RUFY3, RUNDC3B, RUNX1T1, RUSC2, RXYLT1, RYR1, RYR2, RYR3, S100A10, S100A13, S100A6, S100B, SAAL1, SACS, SALL3, SAMD11, SAMD12, SAMD4A, SAMD5, SARS1, SARS2, SASH1, SASS6, SAT1, SAXO1, SCD5, SCML2, SCN1A, SCN2A, SCN3A, SCN7A, SCUBE1, SCUBE3, SDC2, SEC24D, SEL1L, SELENOP, SEMA3A, SEMA3B, SEMA3E, SEMA5B, SEMA6A, SEMA6B, SEMA6D, SEPTIN11, SEPTIN4, SEPTIN9, SERBP1, SERF2, SERPINB6, SERPINE2, SERPINI1, SESN1, SESN2, SESN3, SEZ6L, SFMBT2, SFRP2, SFRP4, SGCD, SGCE, SGIP1, SGO1, SH2D3C, SH3GL3, SH3PXD2A, SH3RF1, SHC3, SHCBP1, SHFL, SHISA9, SHROOM2, SIM1, SINHCAF, SIPA1L2, SIPA1L3, SIX1, SKA3, SKIL, SKP2, SLC16A10, SLC16A4, SLC17A5, SLC19A1, SLC1A1, SLC1A2, SLC22A10, SLC22A15, SLC22A23, SLC22A24, SLC22A25, SLC22A3, SLC22A8, SLC24A2, SLC24A3, SLC25A21, SLC25A26, SLC25A43, SLC29A2, SLC2A10, SLC2A13, SLC2A3, SLC30A4, SLC35B3, SLC35F1, SLC35F4, SLC38A1, SLC38A5, SLC41A2, SLC44A2, SLC44A3, SLC44A5, SLC46A3, SLC4A10, SLC4A4, SLC4A7, SLC4A8, SLC60A2, SLC6A1, SLC6A5, SLC75A1, SLC7A11, SLC7A2, SLC7A8, SLC8A1, SLC8A3, SLC9A9, SLC9C1, SLCO3A1, SLF1, SLF2, SLFN11, SLFN5, SLIT1, SLIT2, SLITRK5, SMARCA2, SMARCA4, SMARCC1, SMC2, SMC4, SMC6, SMIM3, SMOC1, SMOC2, SMPDL3A, SMS, SMYD1, SMYD3, SNCA, SNED1, SNORC, SNRK, SNRPB, SNRPF, SNTB1, SNTG1, SNTG2, SNX18, SNX3, SNX5, SOBP, SOCS5, SORBS1, SORBS2, SORBS3, SORCS1, SORCS2, SORCS3, SORD, SOX6, SP100, SP110, SP140L, SPAG1, SPAG5, SPARC, SPATA13, SPATA6, SPATS2L, SPC24, SPC25, SPDL1, SPDYE16, SPDYE18, SPECC1, SPHKAP, SPIDR, SPOCK1, SPON1, SPON2, SPRED2, SPRY2, SPRY4, SPSB1, SPSB4, SPTB, SPTBN1, SPTBN4, SPTLC3, SQSTM1, SRC, SRF, SRPK1, SRPK3, SRPX, SRPX2, SRRM3, SRRM4, SSH2, ST6GAL2, ST6GALNAC3, ST6GALNAC5, ST7, ST8SIA1, ST8SIA4, ST8SIA5, STAC3, STARD13, STARD9, STAT6, STC1, STEAP2, STIL, STIM1, STK10, STK17B, STK24, STK26, STK32B, STK33, STMN2, STOM, STON2, STOX1, STRA6, STRBP, STT3B, STX11, SUCLG2, SUGCT, SULF1, SULF2, SULT1E1, SULT4A1, SUMF1, SUSD1, SUSD4, SV2C, SVEP1, SVIP, SYCE2, SYN2, SYNC, SYNDIG1, SYNE2, SYNE3, SYNJ1, SYNJ2, SYNPO2, SYP, SYPL2, SYT1, SYT10, SYT11, SYT14, SYTL3, TAC1, TACR3, TAF1B, TAF4B, TAGLN, TANC1, TAOK3, TAPBP, TBC1D12, TBC1D4, TBC1D8B, TBC1D9, TBX3, TC2N, TCEA3, TCERG1, TCF12, TCF3, TCF4, TCF7L1, TCHP, TDP1, TEAD1, TEAD3, TEC, TENM1, TENM2, TENM4, TENT5A, TERF2IP, TESK2, TET3, TEX9, TFCP2, TFDP2, TFPI, TGFBI, TGFBR2, TGFBR3, TGIF2, THBS1, THBS2, THBS3, THOC1, THOP1, THRB, THSD7A, THSD7B, TIAM1, TICRR, TIGD7, TIMELESS, TIMP1, TLE4, TLN2, TMEFF1, TMEFF2, TMEM108, TMEM123, TMEM131, TMEM131L, TMEM132A, TMEM132B, TMEM132C, TMEM135, TMEM176B, TMEM178B, TMEM200A, TMEM26, TMEM263, TMEM266, TMEM38A, TMEM47, TMEM59L, TMF1, TMOD1, TMPO, TMTC1, TMTC2, TNC, TNFAIP2, TNFAIP8, TNFRSF12A, TNFRSF19, TNFRSF1A, TNFRSF21, TNIK, TNMD, TNNC1, TNNI2, TNNT3, TNPO1, TNS2, TNS3, TNXB, TOM1L1, TONSL, TOP2A, TOX3, TP63, TPBG, TPD52, TPD52L1, TPM4, TPT1, TPX2, TRAK1, TRDN, TRHDE, TRIB3, TRIM16, TRIM2, TRIM22, TRIM38, TRIM54, TRIM59, TRIM8, TRIM9, TRIO, TRMT9B, TROAP, TRPC1, TSBP1, TSEN2, TSHZ1, TSHZ2, TSHZ3, TSPAN12, TSPAN13, TSPAN7, TSPAN8, TSPAN9, TSPYL2, TSR1, TTC21A, TTC39B, TTF2, TTK, TTYH3, TUBB6, TVP23A, TWIST2, TXLNB, TXNIP, TYW1B, UAP1, UBAP1L, UBASH3B, UBE2E2, UBE2T, UBE3D, UBTD1, UCK2, UGDH, UGT3A1, UHRF1, UNC13A, UNC13C, UNC45B, UNC5B, UNC5C, UNC5D, USO1, USP46, USP6NL, UST, UXS1, VASH2, VAT1L, VCL, VEGFA, VGLL3, VIPR2, VRK1, VSIG10L2, VSTM4, VWCE, WARS1, WASF1, WDFY1, WDHD1, WDR17, WDR43, WDR76, WDSUB1, WEE1, WIPF1, WIPF3, WIPI1, WNT16, WNT5A, WNT5B, WRN, WWTR1, XBP1, XIRP2, XKR4, XPO1, XPOT, XRCC2, XRCC3, XRCC5, YES1, YPEL1, YPEL2, YPEL5, ZAP70, ZBTB16, ZBTB20, ZBTB38, ZBTB46, ZBTB7C, ZC3HAV1, ZC4H2, ZDHHC14, ZEB1, ZEB2, ZFHX3, ZFHX4, ZFP36, ZFPM2, ZFYVE28, ZGRF1, ZIC1, ZIC4, ZMAT4, ZNF124, ZNF318, ZNF367, ZNF385B, ZNF385D, ZNF423, ZNF43, ZNF436, ZNF483, ZNF486, ZNF519, ZNF521, ZNF536, ZNF608, ZNF618, ZNF66, ZNF695, ZNF704, ZNF714, ZNF724, ZNF730, ZNF738, ZNF804A, ZNF804B, ZNF90, ZNF93, ZRANB3, ZSCAN2, ZSWIM5, ZWINT
